Paper: PMC4719142
Source: Rummagene, which extracts columns of genes from supplementary tables. Genes are given as human symbols even where the study used another organism, and not in the table's order.

Column: cb5b00577_si_002.xlsx-STable1_Time-Gene
Caption: cb5b00577_si_002.xlsx
Genes (200): FEN1, ETV1, BCL2L1, SMC1A, IDH1, PIK3R1, CDH1, E2F5, FANCB, PCNA, PTCH1, FANCL, LEFTY2, ITGA8, HDAC1, FAS, SFRP2, SUV39H2, GNA11, TFDP1, H3C8, PPARGC1A, GADD45B, MFNG, TGFB2, CDKN1C, CDC25A, XRCC4, SOS1, HSPB1, PBX3, MAPK12, CCNE1, CHEK1, CDKN2C, CCNA2, H3C2, GNG7, CASP8, TSC1, ITGA6, H3C10, H3-3A, KMT2D, SMAD2, IL1RAP, CDC25B, CACNG6, BID, PTTG2, LTBP1, DNMT1, APC, HDAC6, FANCA, KMT2C, B2M, MSH2, TNFSF10, CCNB1, GADD45A, DDIT3, DDIT4, DUSP5, FAAP24, E2F1, CDK2, XPA, KAT2B, CDC6, DUSP2, PRKX, IDH2, CDC7, MET, RUNX1, PRKDC, EFNA3, PKMYT1, WNT5A, NTHL1, DLL3, LIFR, SRSF2, THEM4, STMN1, SKP2, POLD4, CEBPA, FANCE, COL4A5, MGMT, WNT5B, PRKCB, MUTYH, HDAC10, HMGA1, MYB, BCL2, PIK3CG, CBL, PIM1, DUSP6, BRAF, MYCN, WEE1, CACNB3, TNFRSF10A, JAK2, AKT3, MSH6, CDKN2A, HSPA1A, POLE2, LAMA1, DDB2, BIRC3, HDAC5, SMAD3, EIF4EBP1, LIG4, ALKBH3, EPOR, SPRY1, SOS2, TTK, MAP3K1, MYC, NFKBIZ, RPS6KA5, POLR2J, STAT3, CDK6, NOTCH2, IGF1R, EFNA1, TGFB1, LEF1, ITGB7, BMP6, ALKBH2, TGFBR2, RFC3, JAG2, IRS1, MAPK3, CCNE2, BNIP3, CHEK2, PRDM1, BRCA1, WT1, SOCS1, EP300, PIK3R2, JAG1, STAT1, RAD51, HELLS, GSK3B, TNFAIP3, COL4A3, MAML2, RFC4, PRKAR2B, HSP90B1, BMP8A, NOTCH1, BRIP1, PLCB1, MCM5, FANCG, CIC, BRCA2, ZIC2, UBE2T, NTRK2, TSHR, MCM7, CDC25C, TIAM1, MCM4, DUSP4, POLD1, FUT8, MCM2, POLR2H, MAP2K6, TET2, PLA2G4A, ID2, NASP, NPM1, DNMT3A, U2AF1, FGFR4, H2AX, TCF3, H3-5, CDKN2D

Column: cb5b00577_si_002.xlsx-STable2_Dose-Gene
Caption: cb5b00577_si_002.xlsx
Genes (179): BRIP1, BRAF, POLD4, H3C2, MAPK8, LAMA1, CIC, MYCN, XRCC4, EIF4EBP1, EP300, CDC25C, POLB, TNFRSF10B, TSC1, HDAC6, THEM4, FANCG, JAG1, MYB, UBB, MLF1, BIRC3, MET, H3-3A, ZIC2, B2M, MAPK3, SFRP2, PPP3R1, HDAC1, BRCA1, MSH6, NBN, PRKCB, RAC3, MAML2, CDK2, ATR, RASGRP2, NTRK2, GADD45A, MAP3K1, FGFR4, IDH1, ATRX, PIM1, BCOR, FEN1, NASP, PIK3R3, RAD52, FANCB, WT1, ITGA3, CDC6, CCNE2, NFKBIZ, RFC3, PIK3CG, E2F5, U2AF1, MSH2, PTTG2, HDAC5, STMN1, DDB2, CDC25B, BID, RAD51, PRKACB, ATM, HSPA1A, HMGA1, MCM7, MFNG, ITGB7, H3C10, DUSP5, ITGA8, CDC7, CASP8, BMP6, SETBP1, WNT10A, FAAP24, PLCB1, TFDP1, SUV39H2, WNT5A, DNMT1, KMT2D, EFNA1, TGFB2, NOTCH2, MAP2K6, SOCS2, CCNA2, SOCS1, EFNA5, ALKBH2, IL1RAP, HSP90B1, NTHL1, LEFTY2, PRDM1, COL4A3, PCNA, WNT6, PRKAR1B, CDK4, POLE2, WEE1, IGF1R, KAT2B, TP53, APC, PRKX, CCNE1, SOS2, TIAM1, MLLT3, HELLS, SMAD2, TSHR, MCM5, CCND3, KMT2C, DUSP4, SOS1, CCNB1, UBE2T, CDKN2C, NOTCH1, GNG7, DNMT3A, LAT, DDIT4, DDIT3, GNA11, MCM4, IRS1, CDKN1C, MCM2, PLA2G4A, HDAC10, IDH2, LEF1, MAD2L2, POLR2H, RFC4, CACNG6, H3-5, POLD1, CHEK2, BCL2, MUTYH, ETV1, VEGFA, RAC1, MYC, H2AX, RHOA, CDKN2A, CASP7, AKT3, CDC25A, FLNA, KRAS, H3C8, FANCE, TTK, SKP2, E2F1, RAD21, CHEK1, GADD45B, PTCH1, DUSP2

Column: cb5b00577_si_002.xlsx-STable3_OtherCmpds-Gene
Caption: cb5b00577_si_002.xlsx
Genes (254): ZIC2, GADD45A, CAPN2, BCL2, CDC25B, FZD3, PCNA, FAAP24, DUSP6, IL6R, EFNA3, IDH1, CDKN2C, PIM1, TET2, PPP3CC, GNAS, LIFR, JAG2, WNT6, POLE2, PIK3CG, FEN1, SFRP2, JAK2, XRCC4, RUNX1, VEGFA, H3C10, CASP7, FGF2, CASP8, ACVR2A, RFC4, BRIP1, ITGB7, HDAC5, MCM7, DLL3, B2M, MCM2, XPA, MUTYH, NOTCH1, BRAF, ATM, FOXO4, H3-3A, RB1, GSK3B, STMN1, ITGA8, SUV39H2, FANCA, MAP2K4, GNG7, CBL, LAT, WNT10B, KDM5C, NBN, TCF3, ETV4, NFKB1, PPP3R1, MET, SPRY1, MAPK3, WT1, MYB, TTK, CACNG6, PTCH1, HSPA1A, EFNA5, RAD21, NCOR1, FAS, TNFRSF10B, IDH2, RAC1, KMT2D, MAP2K6, DAXX, JAK1, HRAS, EP300, MAML2, KRAS, NFKBIA, ETV1, CCND3, PPARGC1A, TFDP1, DNMT3A, PTTG2, MAD2L2, PRKCB, HELLS, BCOR, PIK3R3, DUSP4, HDAC4, BID, MFNG, FANCE, MSH6, CDC25C, MLF1, JAK3, CDH1, IL1RAP, LIG4, TNFRSF10A, TNFAIP3, LEFTY2, E2F5, IGF1R, AKT3, GADD45B, U2AF1, SOCS1, EFNA1, NOTCH2, BIRC3, HMGA1, CDC25A, MLLT3, MYC, MCM5, CHEK2, PML, MAPK12, MAP3K1, RAD51, PRDM1, CCNE2, LAMA1, CDC14A, HDAC1, THEM4, CYLD, PPP3CB, PKMYT1, H3-5, RASGRP2, TSC1, RAD52, STAT3, CHEK1, FLNA, HDAC10, ERCC2, MYCN, EIF4EBP1, H3C8, E2F1, CDKN2D, DNMT1, DUSP2, TP53, UBB, DDIT4, TGFBR2, CCNA2, SOCS2, LEPR, ITGA3, SOS1, APC, WEE1, WNT5B, RAC3, SOS2, DDIT3, NTHL1, IRS1, ENDOG, CDC7, FANCB, CDKN1B, EZH2, CDK4, NASP, GNA11, SETBP1, COL4A5, H3C2, ALKBH3, JAG1, LEF1, FGFR4, PRKAR1B, TNFSF10, SMAD3, BNIP3, CEBPA, CDC6, PLCB1, ERCC6, NTRK2, SMAD2, PRKAR2B, WNT5A, PLA2G4A, DDB2, STK11, ID2, CDKN1C, POLR2H, NSD2, CCNB1, COL4A3, POLB, PRKX, MCM4, FUT8, KMT2C, PIK3CA, MAP3K14, TGFB2, FANCG, ATRX, AMER1, ALKBH2, WNT10A, DUSP5, POLD1, KAT2B, BRCA1, PBX3, BMP6, CCNE1, RFC3, LTBP1, TSHR, H2AX, MAPK8, UBE2T, HSP90B1, NPM1, NFKBIZ, MSH2, PRKACB, HDAC6, CIC, TIAM1, CDKN2A, RHOA, POLD4, PIK3R1, SKP2, CDK2, ATR
